Paper: PMC10903950
Gene lists read by software from the paper's tables and supplementary files (Rummagene). Names were converted to human gene symbols, whatever the organism studied; row order is not kept.

Column: Supplemental_Table_S8.csv--Unnamed_3; Supplemental_Table_S8.csv--Unnamed_4
Genes (92): HSPB8, MOV10L1, CCDC85C, LNX2, SYT1, CYP4F12, MLC1, CA2, RREB1, MFRP, RUNX1, DEGS2, NTRK3, CD3G, PTPRQ, VWF, SNTG1, TECTA, MMUT, ERCC8, CD9, PEBP1, CDH1, PKP1, CD3D, STRAP, CD44, ALK, ZIC4, RBFOX2, ATN1, GRN, CBL, SNTB2, MRTFA, DST, LCA5, MB, SFRP1, NDRG1, PIF1, SORL1, NOS1, TNRC6B, CACNG2, ANO6, NDUFAF2, TOGARAM2, BCL11B, ELOVL7, HSF2BP, DOCK1, CAMTA1, VPS4A, CDX2, KCNN2, NTF3, PKD1L1, CBS, APH1B, TPM1, EVL, CASP8, C3AR1, PLCB1, CYP4F2, L3MBTL4, PTPRO, PAWR, TPI1, ADGRL4, SH3RF2, YTHDF3, RIOK1, MGMT, SOX17, CYP4F11, KMT2A, OTOGL, BRD4, SATB2, TMEM237, COG8, EML1, MEIS2, HYDIN, TAOK3, MYH9, SCP2, PDE4D, EFNA5, PDHX

Column: Supplemental_Table_S9.csv--Unnamed_3; Supplemental_Table_S9.csv--Unnamed_4
Genes (127): SLC52A3, INAVA, RNF13, CHKA, DSTYK, E2F1, PBX1, MAP2K1, NCKAP5, CTNNA3, BRF1, GAL, RFK, TMEM163, GNS, ANGPT2, SPATA20, MEGF11, CEP250, RSPO4, LEP, MRAS, RGS5, ANGPT4, VPS13A, MGAT5, CENPE, AARS1, TBC1D20, DZIP1L, NFS1, RARS2, TRPM3, TBK1, NOS1AP, PACS2, FGF1, PPIB, LRP5, BMP5, GPR132, SLC25A12, CYP2J2, PKP1, SCN4A, GLYR1, SEPTIN12, SLC4A1, RFTN1, CIT, MEFV, MOCS1, TPM1, RDH14, OPCML, KIF14, RUNX1, SRGAP1, DEFB1, DLG1, NME1, BRMS1, SPOCK1, ARHGAP10, TACR3, CACNA1S, RAB3GAP1, WWTR1, MALT1, TRIB3, SOX5, RGS4, RBM28, SLC35A1, ALK, DBR1, RBCK1, HSPB8, ATP6V1C1, ABHD12, PIF1, SLC39A8, KLC1, TRIB2, SERPINA3, TANC2, NME2, OXTR, PIK3CB, JAG2, MCPH1, AKT1, ETV4, PLAT, POLB, UNC13B, GDA, DLGAP4, ANK1, PHACTR2, ARHGAP26, NR5A2, SH3RF2, RNASEH1, PACS1, BANK1, SPAG9, NMT1, TRPC7, KATNIP, GRIN2B, TAOK3, COA5, DDR2, DNASE1, UTRN, APH1B, MANBA, GRN, NR3C1, SLC20A2, EIF6, ATP7B, EMCN, INF2, KIF6, DDX59
